Paper: PMC5975674
Gene lists read by software from the paper's tables and supplementary files (Rummagene). Names were converted to human gene symbols, whatever the organism studied; row order is not kept.

Column: 12918_2018_556_MOESM2_ESM.xlsx-Cluster_1_vs_rest_-_GEX-Corrected_p-value
Caption: between the clusters was then performed. Complete results are presented in the Additional file **2**  Complete results of the enrichment analysis between clusters. (XLSX 4293 kb)
Genes (1748): KLHDC3 EEF1B2 TESC NDUFB2 UBE2I TUBB8 SELENOH MKS1 METTL3 CNPY3 TNFRSF25 NUDT1 XIAP MAP4K1 MAGEA11 ISCA2 NFE2 C6orf136 NDUFA11 PLA2R1 SPNS1 PIGO SEMA3C RBM4 TIMM10B YIPF2 TMEM237 RHEB POLR2H ZNF408 MAGOH DOCK9 PALLD COL5A2 RPUSD2 ATP6V1E2 LIF WASHC1 C1orf210 PCDHGC3 CCN2 NKAPD1 SH3PXD2B RAB3GAP1 EEA1 MRPL44 HIRIP3 EXO5 SIGIRR FSTL4 TIMM10 CTRL CD72 KATNB1 ISG20 ZC3H10 SOCS2 CSPG5 GNL1 FARP2 SEC61B AURKAIP1 SNRPD1 STAG2 BCAS4 EPHB2 SURF1 MEN1 FBLN5 NDUFS7 NR4A1 ADI1 CDC42BPB UNC5B CENPT ACP6 MRPL17 INVS HSD17B10 ITPA OCRL VXN COL8A1 DUS3L ATOX1 TSR3 MOGS ELOC MTCH1 FAAP20 PRICKLE4 ZC3HC1 NR1H3 CTNNA1 ZNF479 ZNF283 ZNF48 TXNRD2 SLC2A8 CNPY2 CEP350 ZNF691 WDR18 RWDD2B RHOT2 PUS1 INPP5J ANTXR1 HINT2 PPM1J BICC1 THOP1 COX7A2 SYTL2 CKS1B CCL25 FAM89B CLPP ISG15 HSD11B2 PPAN C1orf52 ADRM1 ITGAX COPE SPRYD4 NDUFB8 ACD WDR83OS H2AC25 CAMK2D CWC15 PLEC RNF167 TUFM LLPH C19orf53 OGN SERP1 CELSR1 BANP TROAP STARD13 ADISSP DPH2 LARP4B APRT ATAD3A BNC2 ANKRD40 NFKBIL1 VPS52 ENKD1 C1orf35 PTGFRN EZH2 PALM2AKAP2 ADAM22 COX7A2L COA6 STAT3 ZNF212 ZDHHC4 KHDC1 PRPSAP2 MRTO4 TRPV6 TXNL4B COL5A3 SLIT2 KIAA0319 TIMM17B MPPE1 NAV1 SPAG9 IMPG1 RRAGA KIF22 DEXI NDUFB7 COA4 BLOC1S1 MPV17L2 PSMA2 MRPS34 FDX2 ENOX1 BOD1 ARF5 RABGAP1 WASHC4 UGT1A9 GAB1 SHMT2 NUDT14 FOSB TSSC4 LYG1 DMAP1 OR51Q1 TMEM9 NEDD8 U2AF1L4 MYO1D UQCC2 COX8A TMEM60 SPDEF ACVRL1 SURF2 SEC61G SLC35H1 OIP5 SPTAN1 BAG1 PRCC RPS6KB2 AKAP12 COLEC12 CDK10 HTRA4 TFF2 SLC23A2 TMEM11 SMIM12 MRPL53 TMEM102 SMPD2 MDP1 COX17 VPS72 SMUG1 ZBED4 PPIH GNAQ RAN MORN4 IRF9 GET3 SLA SCNN1D TLR5 MRPL34 CRACR2B PXT1 WIPI2 YBEY MTRFR PRRC1 SEPHS2 EXOC6B IGF2R TLL1 SS18L2 FAHD2A MRS2 ARHGEF16 UBXN11 SH3D19 KIAA0825 DMXL1 CAMSAP2 CCDC22 ZNF808 C1QTNF3 PKD2 SVIP MYG1 PPP4C WBP1L STX10 MAGED2 ATP5IF1 CUTA FTO SNRNP25 NHLRC1 RNF114 SEC31A SLC27A5 RAB24 ABHD8 ATP5PF BLTP1 MRPS11 UCKL1 DUT C1orf56 LHFPL7 PRKG1 SULT1A1 DDOST LSM2 B9D1 ZNF407 MVB12A INO80C GNPTG ZBTB48 CCDC85B PSMC6 GLOD5 GMPR ALLC CCN1 OGFRL1 POLB SDHAF4 MRPL12 PSMA6 COPS5 ERI3 TMEM39B GLS2 LSM4 FAM114A1 LAMTOR5 GCHFR ATP7A CIB1 SIRT7 HOXC5 S100A13 GPT RAB5IF PEMT SYNE1 PRKAR1A ERG28 UBR1 DNLZ DGKH MRPL48 GAPVD1 RAD54L ACCS TIMP3 MAGEB3 EXOSC7 RAD9A DDAH2 ECI1 ARL2 FASTKD3 ECI2 TTC32 ZFAND2B CRISP1 PNKD TSHZ2 PIP4P1 RNF166 RAPGEF2 MYL11 PCDHGB7 BUD23 POLA2 KLF10 SNRPC OGFOD2 PSMB8 FDXR CHLSN COX20 METTL1 DGUOK GPT2 NCOR1 TMOD2 GMNN CDKN1C AIP BOLA1 SATB1 WDR24 HPN UBC PDCD2L MAP3K2 RFXANK SLC25A11 BMPR2 ABHD1 AHSA1 SSNA1 DPH7 TUG1 CCDC80 RECK SMARCA2 LYSET RLIM RNASEH2C PIMREG CAST PTRH2 SCGB3A2 ZMYM2 MYCBP2 PSMA1 DMRTC2 SCNM1 NUDT22 ACRV1 JAML VPS13B SCGB3A1 HEATR5A TMTC3 RBFOX2 RANGRF HAUS8 CHCHD5 WNT3A INCA1 AFAP1 SNRNP35 TRIR NRL FAM216A TSFM LIPT1 MCRIP2 SNRPA PPOX CYSTM1 NELFE GAN MRPL39 PHLPP2 HACL2 CDK3 ANTKMT ILKAP SNRPE OCEL1 PRR3 MOAP1 VAMP8 PDRG1 RPP21 INPP5F NDUFV2 TAF9 LUZP1 MICOS13 ZFP69 NHP2 ITGA11 ZEB1 DACT2 XPO4 POP7 MRPS6 HSD11B1L CLDN15 PSME2 PKMYT1 DEF6 TRIM69 PPT2 MTUS1 RNF7 ZNF747 TMEM109 TGFBR2 LRRFIP1 INTS11 PRR13 PSMG3 EMP3 BANF1 EHD2 BCL2L10 GOLGA2 COL1A1 SPSB2 NAA38 FRMD4B CCDC124 DGAT2 SWAP70 NTHL1 ZC3H13 MON1A ATP5ME NUBP2 EIF4E2 SLC25A35 KRTAP13-2 NME1 MAN2A1 NUDT17 RPS21 MBNL2 KLF6 PPP1R15A CA7 ENTPD4 DALRD3 TRIAP1 PTPMT1 GDI1 MAGIX DNTTIP1 OSTN AHNAK NPRL2 MAGEC3 SOD1 MEAF6 PLP2 PXMP2 TIMM8B THOC2 YRDC NUFIP2 PRKAA2 NSL1 HTR3B AGBL5 POP5 COMMD9 MRGPRX3 LSM7 C16orf78 EIF2B2 TET2 CHD2 NOL7 FLOT1 COX5B EXOSC3 NTPCR TM9SF3 DDIT3 TOR2A RNF6 GLI3 CLN3 EPAS1 SNRPG RHEBL1 PDE6A RPS6KA3 HYI ATRIP FUOM ATP23 GBF1 FSTL1 TUSC2 MSX1 CFAP298 TMEM258 USE1 KITLG TSPO SGMS2 MRPS22 C3orf22 BCL7C VILL ZNF81 ANO6 NUDT16L1 RABEP2 ANKRD13C EGR2 FRY TMEM171 ADD1 ZNF391 ZDHHC20 PSMA7 PSMC3 FOXRED1 PDGFRA ELL3 YPEL3 SVIL ENHO DDX51 DNAJC4 MIX23 MTDH RNF181 SYNJ2 GALNT10 CCDC24 TMEM205 TNRC6B UTRN ANAPC13 MUTYH HSF4 AGER PSMB3 TOMM5 FBN1 NME4 RAMAC SLK PFDN2 THSD1 RBBP7 FAT4 SIAH2 SAMD10 MRPS26 GLG1 FLAD1 LHCGR IFNGR2 METTL17 TNRC6A HSD17B8 BSCL2 MCRS1 ZBP1 GINS2 PDS5B PACC1 HOOK1 PTGIR PFDN6 C1orf122 ITGA2B GIMAP1 CHTF18 MRPL2 TEDC2 MRPL49 CRB3 DQX1 ADCK5 SHLD1 ERRFI1 CCSER2 ELP6 IER3IP1 MGST2 SMIM29 MRPL4 PFN1 MPDZ TRIO COL14A1 ORMDL2 DOK1 PCGF1 DCST2 DSEL PBX4 CDKL5 CARHSP1 BCAS2 CCR4 IGFLR1 POMGNT1 ZNF106 TREX1 BCKDK TAOK1 C11orf68 ASAP1 RPP25L MECR UCP1 NPM3 FDX1 PSMB5 TEX264 ATP5MC2 SPECC1 NMB HTRA2 ANAPC11 SLC44A1 ARHGAP23 CBY2 SETD7 APC TBL3 HNRNPCL1 IFIT1B TLN1 TMEM53 PIK3R1 PJA2 PTTG1IP CFAP410 TELO2 CIAO3 GPR137 DIP2C MRPS15 SRA1 YIF1A SPAG7 TDP1 UNC50 SYNGR2 AP4E1 FAM221A SUSD6 TAF6L ZCRB1 NDUFB1 CCDC34 TMEM186 ZNF511 INO80B PICALM TMEM106C FAM91A1 DXO GOLT1A THBS1 SAPCD1 STOM MRPL27 ACYP1 GARRE1 EPHA4 ASPSCR1 RDH14 BRMS1 BNIP3L GARIN6 ACOT13 ABHD14A CDCA8 DIPK1A CDK12 DDX39A COX5A DDX6 FBXW9 ZNF347 ZBTB41 GAS1 SHOC2 SOCS1 MRPS23 FBXL12 CBX2 FKBP15 LYRM4 GPATCH3 PHLDB2 NOTCH2 PREB PURA EIF2B4 CBLN3 NR4A2 NDUFS6 MAST1 ZNF133 CYTH3 GCDH UBE2J2 METTL21A ARPC5L VARS1 NUCB1 TP53TG3 PRR14 GDE1 RRP9 KLHDC2 DPYSL2 PNMT RIMKLA UBR5 LANCL2 RBPJ MYCL GFER NIN ATG2B SLCO1A2 NIT2 RALA CUX1 PIF1 TMEM64 SNX30 GALK1 SULT1A2 AKAP13 C1orf159 NDUFS3 AKAP11 ZNF692 TUT7 FDPS MYO18A RPS6KA2 MALSU1 ATXN7L2 CCDC59 TSG101 PIN1 RNF8 GPANK1 RAMP3 NFU1 PPP1R3C TMEM141 ACOT8 NAALADL1 PLAC1 NT5M USP12 RBMS3 MYO9A QKI DYNC1LI2 STOML2 TCP11 TIMM29 SGF29 SIGMAR1 HSH2D PCED1A MIF PNKP RITA1 ZNHIT2 SLC6A9 TRMT10C IQSEC1 TBC1D7 ABRACL RFC4 PHF1 ZBTB12 BHLHE40 SH3PXD2A DDX56 KHK GADD45G HYPK FKBP3 RPS10 ARFGEF1 KCNJ10 MRPL46 TOM1L2 LMNA GJB1 MRPS24 TRAPPC1 WHR1 SLC35D1 PRELID2 SERF1A BCS1L INO80E OR9Q1 AAAS MINDY2 PCSK5 RASSF7 MCM3 WDFY3 NUDT8 UNG ADAT3 FLNA FKBP1B COA8 LIN54 SAC3D1 ATP5MF LSM6 SLC50A1 ATG101 TMOD3 RNF5 RCC1L MCM2 ICAM3 BCAT2 PSD3 RNF113A LEPR NDUFA13 SVBP MGAT5 HSPBAP1 NBPF15 AP4M1 CDIPT IRAK1BP1 DRAP1 HAX1 CLBA1 KCTD14 MRPL11 MLYCD SSBP1 PPCDC ATRX E4F1 BABAM1 TGFBR1 TNKS2 MGP H2AZ2 TUBA1C OTOGL TMEM69 SDR39U1 B9D2 CXXC1 HELZ MRPL22 ALKBH2 CLP1 TBC1D10C HMBS CDC42BPA PAGR1 NAA10 SLFN5 PLK2 PEX16 RORA TMEM177 ZNF460 ZMYND12 MYH10 DAXX SOCS5 PCP2 NAB2 DYNC1H1 MRPL51 PDE5A ITSN1 KIDINS220 SYTL1 GCAT IRF7 PMF1 MEA1 RPL22L1 LRR1 DOCK4 CCNP LRP1 NOP16 PRADC1 RAD51 H2AX WDR25 ZNF627 PRSS16 GJA1 RPL18A APOM TSEN54 SETD4 IMP3 PRKAB1 FNDC3A MMAB AIMP2 ATP5MJ SWSAP1 EFNA3 PRIM1 AAMP PEAK1 PPP1R35 PSRC1 PSMA5 LTAP1 LAT SLC5A12 SAMD13 RAI14 WDR53 MRPL57 FKBPL IMP4 CNTN4 ZNF622 PAXX TYMS ISCU TXNDC17 DNPH1 PSMG1 AFF1 NSUN5 CLEC14A ANKRD50 MRPL36 SASH1 TTC3 SKIC2 PSMD9 MARCHF9 GLRX2 SENP3 TMEM217 OTUD4 MRPS21 CDCA7 ORC1 ZFPL1 EXOSC5 COL3A1 WRAP73 RPS7 ACTRT3 DECR2 MAML2 MARCO KLC4 TRNAU1AP KTI12 ARMH3 LNPEP CCDC12 PCNA OSCP1 FCHO1 FASTK ACY1 ATAT1 GNMT NDUFAB1 RCE1 SLC35B1 PTPRG KCNE2 ASPN ACOXL MCUR1 FOS ADAM9 THOC6 MRPS33 WRAP53 PRDX5 CBX3 GEMIN4 PTAR1 AUP1 GPX1 FGF7 POLR2J ZNF32 C1orf162 ZBTB20 FKBP2 HDHD5 CHAC2 RTCB FOXP1 NDUFC1 LYVE1 CPNE7 EMC8 FNIP1 POLR1H EIF6 HYAL3 SVEP1 FAM90A1 KCNK5 COMMD1 GDF9 CEMIP2 GPR19 TP53I3 ZNF175 TRAPPC14 RIPPLY1 PIR CDC34 LCOR FYCO1 ATP11B NUDT6 TRIM27 ASB2 ATOH7 MLST8 VCAN RBP1 PYM1 TMBIM4 NDUFA7 NGDN ITGAV ANAPC15 PDGFD FAU AP3B2 CHD9 RXRG TACC1 RRM2 ROCK2 YJU2 CREB3L4 MAP4K4 CHCHD1 GIT2 STMN1 RIOX1 PHKG2 MRPL20 COA1 MRPS18A TSACC ZNHIT1 PKHD1 C6orf47 ZNF264 ROMO1 IL2RA MACROD1 DDX49 RBSN TIMM13 PSMB2 TMEM14B TRIM50 MRPL52 FNTA ITGB6 NDUFB10 HILPDA FAIM RGS14 ABL2 CEP170 POLD2 MED1 SCRN2 HOOK3 DOCK11 MYH9 PSMG2 POLR1C AHNAK2 SNRPD2 YIPF1 TMEM176A HSPE1 DNPEP SSH1 TANC2 DCTPP1 FIBP LSM10 KLHDC9 COLEC11 TEX101 IQCK CACYBP NIF3L1 TCP10L PARD3B MRPL14 MATN1 LAGE3 SELENOK EMG1 OARD1 SETD9 CDK2AP2 RPAIN TIMCC JMJD4 FLRT2 OSBPL8 MPRIP BGLAP NUP50 RNASEL MYCBP MORN3 PARD6A POLR3K LIN37 TNS3 APEH CAGE1 ZNF532 HINFP LYZ MPHOSPH8 SSTR4 RTRAF ATP6V1F ACSM3 NDUFAF2 ADCK1 KCNJ11 ANKRD13D NEK6 COX4I1 VAV2 IFT25 NAT2 SFT2D3 SCAMP3 DMAC1 MTX1 NR1I2 DCTN2 PPP1CA SLC61A1 SRPK3 IFI27L1 SBF2 NCOA3 SMIM7 MYOF CHCHD6 KIF5B MYL6B CTNNB1 GAR1 TNNI1 DHX16 NAXE HMGN1 UBE2T ENPP1 NR4A3 TCF12 HERPUD1 LRRC8E SPAG4 CMC2 TMEM18 SETX RCAN3 SEMA4B ZMYND15 CDH11 WDR13 ACTR3B CLTA ZNF467 POLR2G DCP2 PFDN5 ZNF593 POLR2F MRPL37 MYO1E ZBTB9 MRPL38 OR6C75 MXD3 GLS GALT DUSP28 GLRX5 FZD5 MRPL23 TMEM222 PRELID3A BEX3 C1QBP PSEN2 FASTKD4 PEX11B DDX28 SPSB3 B4GALT3 MYL6 ZNF165 ZFYVE27 RAPH1 SIPA1L2 MYO5A PRR7 RPL39L NOL6 RIN2 OTUB1 HSBP1 MED31 HEG1 ZBTB21 TOR3A NF1 FAM162A TRIP11 ZBTB22 ZNF771 COQ6 DOCK1 ASB12 NSD1 ZNF160 PCK2 SIVA1 GRK6 POLRMT DCPS NDUFA9 TPRKB PPCS VPS13D ALDOA LAMB1 TBL2 SMC5 MMP1 TRPT1 MAD2L2 PRR16 GTF2H4 C18orf21 ZSCAN16 EDNRA AMOTL1 CALD1 TMEM176B NID2 EMC9 EEFSEC ST3GAL1 TBCC APEX2 POC1A PIGC MTHFS HDDC3 MUS81 BRME1 EMP1 BCDIN3D PTGDR FAM110C TKFC ALKBH6 COMMD3 ZNRD2 RXRB LIMCH1 WWP1 LCMT1 WDR90 RNASEH2A PHF23 METTL25B PAQR6 MRPL55 CDK14 ETV7 ZC2HC1C UQCRC1 CDK20 MED19 NRK YIPF3 HERC1 TBC1D20 C1orf50 PEX7 DCTN3 IMPA2 ABCG5 LYPD1 TST CLIC1 CUEDC2 PPIL1 NDUFS8 BRAT1 ARMC12 PSMA3 RRP36 MRPL28 GPR107 GSTM4 APTX QPRT MRPL54 TMEM42 NFATC2IP SLC27A3 UBL7 RHCE STK3 CYP17A1 PPP1R12A H2AZ1 GTPBP2 UBALD2 PARVA SLC33A2 GLYATL1 RPS18 DPYSL3 EVI5 MEF2B ELN TMEM150A ARHGEF39 ARMC6 ANKRD28 HMG20B TBC1D8B REX1BD WDR45 CCS SNRPF PACSIN2 SFT2D1 COQ3 ZNF775 SLC37A4 CDK5 HPDL MED18 GAD1 NBR1 HECTD1 PCYT2 OR8D2 UXT EFNA4 NAGPA SLC6A13 JTB CFHR4 PRDX4 RND2 CENPA RNF220 MED13 RING1 MREG THYN1 AGMAT TSEN34 FANCG HSD17B1 PDCD6 SLMAP ZIC4 EP300 ZNF70 CHEK2 TCEA2 NSMCE3 ZNF217 UACA TMED1 MC5R CRELD1 FER NALF2 NIT1 JAK1 NOC4L ARL6IP4 ATP11A ORAI1 BEST4 TRAPPC2L APBB2 ABHD2 CA14 CIAO2B IFRD2 SDR16C5 VCL LIMA1 EEIG2 KDM7A ERCC6L2 DEDD PIN4 TARBP2 ATP6V0E2 SARNP CLIP1 KAT8 GET4 CHCHD2 ITCH IGSF6 TPRA1 SCAND1 UBL5 QTGAL TRMT112 NR2C2AP FANCE BGN LPAR2 CDK4 P2RX7 USP21 MOSPD3 MED13L PSME1 ELK3 MMACHC BYSL RIC1 HGF SORBS1 RC3H2 GOLIM4 HHLA1 STK16 ZFHX4 FOSL2 SPHK1 DST NIPSNAP1 CCN6 KANSL2 DNAJC19 PTGIS CCDC86 ZNF239 MRPL43 ELP5 PSMB6 SNRPB CD320 NXT1 ABT1 CREB3 TMUB1 UQCR11 CCDC186 TRADD PMVK TAF11 KEL STYXL1 ARHGAP35 FEN1 ZNF484 SBK1 PSTK TMEM134 CCDC167 SEH1L FADD ITGB1 LY6G5C NDUFB11 HESX1 ARHGAP21 DPM3 HDDC2 DUSP1 SNTB2 MTRES1 IGF1 ASL DMAC2L PRSS38 ADCK2 NAV3 MCC ALKBH4 GNGT1 GNB1L ABCB8 MAP6D1 CIAPIN1 ANKRD17 SSBP4 NDUFB6 ALG3 CBX8 PRKD1 NT5C LAMTOR1 DPM2 CERK KCNMB1 FRAT1 LEFTY1 ILF2 ANKRD39 VARS2 CPA5 UBQLN1 SLC22A16 DPP3 VMA12 HSPG2 COQ4 PRICKLE1 NET1 OR52L1 WDR74 VCF2 CCNB3 FIS1 TRIP13 EVC CYTIP WDR46 MOXD1 TOE1 STT3B CX3CR1 PCCB ACYP2 EPS8 ANKS3 TSSK6 CYBA NBPF14 LACC1 ZNF76 RPA3 IFT43 METTL26 SAMD8 OR56A1 TMEM125 WDR83 TFF1 ZNF521 PPIA NDUFB4 TMEM147 MRPL9 FBXL8 OR51T1 CASK TP53I13 DLC1 ROPN1B FADS3 GSTZ1 CPSF4 NSUN4 COL1A2 STARD7 ASCL2 GPN2 C1QTNF7 EIPR1 PCDH12 C1orf74 YWHAZ CDCA3 MYADM MTG2 ATP5MC1 CAAP1 PTPRD ABL1 EGR1 ABHD16A NUDT5 MRPL16 ECSIT CNTN1 DPCD LRRC61 COMMD4 SH2D2A CHAC1 TMEM14A ECHS1 PTPN6 MAGEF1 ACY3 SEC11C MCTS1 MPG PPP1R16A FEM1C NDST1 FGD6 POLE4 SPCS1 LRRC73 PPFIBP1 ABCD4 AURKB CENPH CCHCR1 ACSL1 COPS9 NDUFV1 BUD31 ATRAID EBNA1BP2 MAPRE2 MZT2A AFF4 OTUB2 TRMT2A LRCH1 SDC2 ERP29 ASTE1 MRPS17 ADAM10 STEAP4 APBA3 TJAP1 CMTM4 SFT2D2 ADPRS TIMM9 MDK TACO1 AP1S1 ARID5B TLCD5 FAHD2B GSTP1 VPS16 FAM181A BIRC5 NDUFS5 TMEM187 BAD PLXDC2 PPP3CA TRAPPC5 FRS3 SNAPC2 PDLIM5 DDX17 KRTCAP3 TIMM44 IL6ST NDUFAF8 STK17B FBXO6

Column: 12918_2018_556_MOESM2_ESM.xlsx-Cluster_1_vs_rest_-_GEX-of_query_genes
Caption: between the clusters was then performed. Complete results are presented in the Additional file **2**  Complete results of the enrichment analysis between clusters. (XLSX 4293 kb)
Genes (1526): BLTP1 POLR2H EEIG2 PMF1 WDR53 USP12 FAU TP53I3 ATP11A RHEBL1 MRPL34 PIGC ARID5B BOLA1 ANKRD17 SFT2D2 DPM3 LYRM4 FER ACVRL1 MAGED2 CBX8 YJU2 MRPL53 NUDT22 NR1I2 NAV1 FRY AAMP FASTK MAGEA11 STK16 PICALM GALT MRPS22 NUCB1 ZBTB9 FADD MSX1 COX7A2 KEL ZMYND15 TMEM9 HMGN1 TEX264 CCS PFDN5 B9D1 RAD51 ZNF771 PSD3 RABGAP1 SBF2 RASSF7 HTRA2 OCEL1 COX5A RNF5 LAT SSH1 NR4A3 ITGB1 TBC1D10C COQ4 KLF10 FDX2 NAB2 PSRC1 ARMC6 SLK PSMB8 STEAP4 DDX17 CAMK2D SPSB3 ZNF347 UXT TLR5 NBR1 FAM90A1 STOM PSMC3 ZDHHC4 ZBTB12 HINFP SLC35B1 ANKRD39 CHAC2 SVIP TFF1 CCN2 CBLN3 MRPL14 ANKRD50 STT3B RPS21 BANF1 MUTYH STARD13 SEC31A NIT1 PRR16 SCRN2 PFDN2 TBC1D20 FAHD2A CHTF18 FAT4 PTPRD PSMB3 RXRG TMEM64 AIP BANP LSM2 CLP1 EFNA4 APTX RAB24 INPP5F PSMC6 GALK1 ACOXL MRPL16 ZBTB21 NDUFV2 DPP3 ENOX1 SMARCA2 CUTA HSPE1 PSMB6 MYO1E NRL TACC1 GSTZ1 TAOK1 RORA RPL39L ASB12 AP4M1 SNRPD2 MED31 GJB1 PHLDB2 BHLHE40 EZH2 TJAP1 SLC2A8 COX17 NIPSNAP1 SLC6A9 PPOX GARRE1 ZNF217 KCNMB1 SEH1L NAT2 RIN2 UGT1A9 POLR1H MRPL48 SPECC1 CLIP1 CPNE7 HSD17B8 GNB1L VCL PCK2 EXOSC7 TUFM ZNF76 TSSK6 ACOT8 MYO1D LRP1 ACY3 LIN54 RDH14 CYBA RNF113A NFATC2IP MRPL4 ZFPL1 MRPS33 MOAP1 DUT TMEM109 SSBP1 VARS1 TRIM27 ITGA2B WASHC4 BCL7C MGST2 RFC4 RNF181 SURF2 LIMCH1 TTC32 AGMAT CDKL5 RRAGA NME1 NDUFB8 SVIL ATOX1 MRPL27 SLC23A2 MYCBP COLEC12 YRDC MRPL38 NR1H3 TNRC6B COL14A1 ADAM10 PTPRG CRELD1 UBL5 IMP3 MPV17L2 HSPBAP1 B9D2 WWP1 EHD2 NME4 ZNF32 TMOD3 CDKN1C MACROD1 HAX1 PSMA1 BCS1L EEFSEC USP21 ARHGAP21 CENPA ROCK2 ITGB6 VPS13D AURKAIP1 COL5A2 ABT1 VPS16 CENPH UBR1 ACD IGSF6 ST3GAL1 TKFC TIMM10B EIF6 PLK2 RCC1L IMPA2 CDCA7 SH3D19 IFNGR2 LSM4 FKBP15 JMJD4 MRPS23 STAT3 LRRFIP1 FOSL2 BCL2L10 DOCK4 EP300 HERPUD1 FOS NDUFB6 GDI1 MED13L ZNF175 DMRTC2 CHEK2 SRPK3 NUDT5 HTR3B TRIM50 SIVA1 COPS9 RBP1 SNRNP35 EBNA1BP2 TDP1 TNFRSF25 ZFAND2B TBC1D7 RHCE NUDT8 ZNF691 NOL6 FTO ZNF165 FKBP2 APRT NDUFA7 PALLD NPM3 RNASEH2A ATP6V1E2 RPS10 TRPT1 FAIM AKAP12 TBL3 CIAO3 AIMP2 COMMD3 TMEM69 GLG1 SAMD10 OARD1 LMNA GPR107 NEK6 QTGAL TYMS PPP1R15A TRIM69 CMTM4 ZNF622 CALD1 POLRMT SDC2 FCHO1 OIP5 RPAIN WHR1 DHX16 BEST4 NSL1 THOC6 RWDD2B MPDZ MYO9A JAK1 ZNF521 MRPS18A FLOT1 TMEM14A ADCK2 MAP4K1 CIAPIN1 SSNA1 TMEM106C LHCGR ARL2 KIDINS220 ECI1 HSPG2 ASTE1 FANCG ACY1 ZNF484 UBE2I TMEM176A UNC5B TNNI1 WDR74 ZNF408 STX10 LCMT1 DUSP1 GPT TSPO GAB1 PRICKLE4 GSTM4 EMC8 CDK5 LRRC8E KCNJ10 GLS2 CDK4 FEN1 POP5 CCHCR1 NOTCH2 MRPS15 MCM2 SLC37A4 PREB C1QBP GAS1 EEF1B2 MYH10 DDAH2 PNKD SPNS1 PRDX5 MGAT5 TUT7 COMMD4 PIMREG ZBTB22 RABEP2 NAXE UCP1 FOSB NUFIP2 GET3 NT5M ZC3H13 TCP11 TSEN54 MAST1 MRPL46 LPAR2 BSCL2 UBL7 TMED1 TSHZ2 GPATCH3 EXOC6B RNF8 STYXL1 BNC2 MAGIX TIMP3 PTGIR VPS52 ZNF283 CTNNB1 SCAMP3 DOK1 STK3 NBPF14 MMP1 TSEN34 SLC25A11 ABL1 IMPG1 ZMYND12 VPS13B ADCK5 TROAP SLC27A5 WIPI2 AMOTL1 MYO5A HOOK3 PPFIBP1 CKS1B RAI14 RHEB AP4E1 PEMT SYNE1 FSTL4 NMB RAPH1 GNMT MPG ARFGEF1 TM9SF3 PRSS16 ATP11B NUP50 TANC2 KTI12 MYL6B NIN FEM1C CCN1 INCA1 XPO4 SEPHS2 RXRB SPDEF GALNT10 RGS14 POP7 ZNHIT2 TMEM102 QKI PYM1 CREB3 BGN DXO SLC6A13 ADD1 NDUFB4 OSTN MPPE1 BIRC5 ZNF479 DGUOK SOCS5 SPAG7 TCEA2 MUS81 MON1A ZBTB20 WDR46 KLHDC3 HOXC5 TMEM205 GMPR COX5B PBX4 ALKBH4 ATG2B DEXI TXNDC17 CLDN15 CHCHD5 ATP5ME RPL22L1 ANKRD40 NAA38 CACYBP ACTR3B EIPR1 IER3IP1 LYPD1 NR4A2 AGER TMEM141 ANKS3 POLR1C TNS3 PDCD6 DIP2C ZNF532 POLR3K LIN37 NIT2 TNRC6A WDR24 PPP1R3C HGF KIF5B SYTL2 IRAK1BP1 DDX49 GOLIM4 MED1 ATP5PF ATP7A FIS1 CA14 ATP6V1F PMVK NDUFS6 SKIC2 TMEM60 ZC3H10 FDPS PCGF1 SLC35D1 ARHGEF16 ICAM3 EXOSC5 PARD3B SELENOK HYPK PCCB COPS5 TMBIM4 ABHD1 SETD4 MRPL37 TMEM219 ITSN1 PCP2 UCKL1 EPAS1 AKAP13 TMEM42 MYL11 METTL3 GFER SEC61B PCYT2 MAPRE2 CDIPT TLCD5 RAPGEF2 SOCS1 PEX11B RPS6KA2 PTRH2 ITPA RPUSD2 DCST2 EIF4E2 TUG1 CD320 FDX1 MRPL11 PTPN6 MORN3 RAMP3 TMEM134 GNGT1 ZNRD2 ASPN FBN1 NUDT1 CD72 ACYP1 CREB3L4 SCGB3A1 KIAA0319 MRPL43 DDX51 HEATR5A PRKAA2 UBR5 PUS1 CDC42BPA TMEM18 TRAPPC5 CCL25 CEP170 EMG1 LRCH1 BLOC1S1 PRRC1 ETV7 TMEM14B CCNP HSD17B1 SH2D2A TRIP11 DOCK1 SLMAP ABHD8 ABL2 PDRG1 HDDC2 MTCH1 TMEM186 RPL18A NTHL1 ZNF160 TMEM125 HSBP1 NDUFA13 HEG1 NEDD8 CLEC14A ORAI1 PTTG1IP THOP1 KCNK5 ATP6V0E2 NFE2 GAN POLR2F PTGDR WDFY3 RNASEL LIPT1 VPS72 COLEC11 BICC1 NDUFS8 MRPL51 ACP6 SNRPG APEX2 ATRIP TMEM53 KLHDC9 VARS2 TUBA1C DALRD3 TAF6L RIPPLY1 SYNGR2 DMXL1 ATRX PNKP RAB3GAP1 VILL TSFM YDJC EFNA3 NDUFB7 NCOA3 SYTL1 KRTAP13-2 ZNF775 AHSA1 JAML ZSCAN16 SNRNP25 SNRPF PSMA3 RNF7 RAD9A DNAJC19 SIGIRR SPAG9 UACA LRRC61 DCTN3 NF1 RCAN3 GRK6 LY6G5C FKBP3 SS18L2 PRKAR1A APOM TIMM13 ZNF133 SASH1 COMMD1 RECK FZD5 MTUS1 TBL2 POLD2 EVC PSEN2 PRR14 MRGPRX3 GTF2H4 FAM110C TIMCC PNMT DGAT2 PIN4 PTAR1 LSM10 KCTD14 CCDC34 AUP1 PRICKLE1 TRIP13 HSH2D RRP9 MRPL28 CX3CR1 HDHD5 HPN PRR13 AP3B2 NRK TOR3A ANKRD13D MRPL49 PRELID2 CCDC86 TMOD2 TMTC3 YPEL3 NSUN5 ZNF467 PPP1R16A LAMB1 SMC5 PIK3R1 MRPL9 MRTO4 NDUFAB1 KLC4 RBSN ATP5MC1 TMEM147 IL6ST SLA DDX6 ITGA11 MATN1 ADAM22 PFN1 LIF MRPS24 CTRL MBNL2 GDF9 CYP17A1 PSMA6 COX20 LAGE3 NUDT16L1 PJA2 RPS6KA3 PDGFRA FANCE DQX1 INTS11 GLRX2 PPIA CHCHD1 LYG1 ITGAV ATP23 SNRPD1 UBQLN1 APC ECSIT ZNF70 KRTCAP3 HELZ CHD2 THYN1 GARIN6 POMGNT1 SNRPB NUDT6 DAXX MOXD1 SLIT2 E4F1 PXMP2 CIAO2B PSMD9 ZC3HC1 MRPS6 SSTR4 CASK MRPL36 GCHFR OR52L1 SLC33A2 RANGRF DEDD MYCBP2 LRR1 CCDC59 CNTN1 ORMDL2 PTGIS MAGEF1 TGFBR1 AP1S1 CIB1 CLIC1 FADS3 OCRL COL3A1 RPS7 POLE4 PKHD1 GIMAP1 CHD9 KHK DOCK9 CDH11 ELK3 WDR45 TIMM44 STAG2 IRF9 ITGAX TPRKB PSMB5 PURA GBF1 TSSC4 GJA1 FBXW9 H2AZ1 DIPK1A JTB ALLC SGMS2 GLOD5 GPANK1 MARCO MAP3K2 ASPSCR1 TMEM171 SLC61A1 MAGEC3 IRF7 RHOT2 MEA1 COX8A STOML2 ATP5MC2 MAGEB3 ADAM9 RAD54L CAGE1 TRPV6 MRPS11 SEC11C AURKB SVEP1 WDR25 CARHSP1 PPM1J VCF2 LYZ CEP350 CA7 DDIT3 DACT2 EPHA4 PRPSAP2 PCDHGC3 MTDH NIF3L1 ILKAP HSD11B1L COQ3 PDCD2L IQCK BYSL FASTKD4 FLRT2 SENP3 PRKG1 DGKH DSEL IMP4 ATOH7 NDST1 FDXR MED13 CELSR1 PLAC1 BCAS2 YIPF3 GNL1 FKBPL ALKBH2 CCDC124 AKAP11 ZNF264 ZNF692 NID2 TAF11 TIMM10 CBX3 PIP4P1 MRPL23 PKD2 ALDOA HACL2 LIMA1 FRAT1 RPS18 PHF1 KITLG LEPR FBXL8 CHCHD2 DLC1 ARPC5L H2AC25 GLRX5 COPE FBXL12 MRPL12 TRMT112 BCKDK BGLAP MYH9 CRACR2B PCSK5 PTPMT1 SHOC2 GPR19 PSME1 PCNA HMBS WNT3A ABCD4 RNASEH2C FAM91A1 ZC2HC1C ELL3 TCF12 TLL1 PPP4C SAMD8 TMEM176B SGF29 FGF7 ZNF81 SPCS1 COX7A2L ZNF239 MRPL44 SVBP DDX56 CXXC1 OR6C75 ZCRB1 SLC22A16 AFF1 MRPL2 ISCU HDDC3 MINDY2 TMEM187 CNTN4 SLC44A1 SFT2D1 PDE5A ANTXR1 ELOC THSD1 FBXO6 MTHFS CFHR4 NAV3 ANAPC15 SPRYD4 SOCS2 H2AX COA4 BAG1 OSBPL8 TFF2 CCDC22 DOCK11 GAD1 COL5A3 HHLA1 TRAPPC1 ZBTB48 FNTA NDUFS3 NAGPA NUDT14 PDLIM5 GNAQ TRIO MEN1 AAAS FLAD1 HSF4 MRPS21 TOE1 MAGOH SORBS1 HECTD1 MAN2A1 YWHAZ HPDL IFRD2 BMPR2 GIT2 MRPL55 MRPL17 TUBB8 SLFN5 COQ6 RPS6KB2 ASB2 STMN1 FAM114A1 PSTK VAMP8 WDR90 SLC25A35 TCP10L SULT1A1 NSMCE3 TNKS2 ZIC4 PFDN6 CDK2AP2 FBLN5 LSM7 BUD31 MMACHC MREG PPP1R12A PIGO U2AF1L4 BAD COL8A1 H2AZ2 ADPRS TTC3 HINT2 SPSB2 NXT1 UBE2J2 ZNF460 DMAP1 THBS1 MAP4K4 TEX101 PCDHGB7 ARHGAP23 CEMIP2 CCDC24 AHNAK2 RND2 MOSPD3 ISG15 NFU1 SAMD13 MRPL57 PSMA5 YIPF2 PRKD1 S100A13 EEA1 NOC4L ACSM3 PHKG2 FRMD4B MDK ECHS1 HESX1 ZBED4 LANCL2 CRB3 GAR1 UNG UQCRC1 RNF166 PRR7 HMG20B SLC35H1 SWAP70 NET1 KCNJ11 CCR4 P2RX7 GTPBP2 DUS3L PIF1 MARCHF9 CDCA8 CTNNA1 MAD2L2 ZNF407 PRCC KATNB1 GPT2 RBMS3 DNAJC4 ATP5MF PLXDC2 EMP1 PPAN NDUFB11 HERC1 NSUN4 POLB SNRPE B4GALT3 SERP1 UBC TOM1L2 SPTAN1 SSBP4 CDC34 NDUFA11 MTX1 SEC61G DPM2 RAMAC EMP3 DDX28 CBX2 ARF5 ITCH FOXP1 KANSL2 OR9Q1 MRPS26 PSMA7 TRADD KIAA0825 CCDC12 ZNF212 TMEM39B GLYATL1 OTUD4 OR8D2 KCNE2 GEMIN4 SCGB3A2 MCTS1 PEX16 NDUFS7 ZNF627 KLHDC2 SBK1 HSD17B10 ABHD14A COL1A1 SNAPC2 PIN1 RBM4 SULT1A2 RNF167 KLF6 GLI3 APBA3 TRIAP1 YIPF1 CDK10 IQSEC1 ANKRD13C EXOSC3 PXT1 NUDT17 CHCHD6 TARBP2 SH3PXD2B AGBL5 EPHB2 DNPEP MIX23 TP53I13 ASL NDUFB1 SETX SECISBP2L ADCK1 LLPH SETD7 GSTP1 EGR2 CBY2 HSD11B2 FARP2 MAGOHB CCDC85B SPHK1 BRMS1 FOXRED1 SYNJ2 CAST GNPTG SCNM1 SEMA3C SMPD2 CPSF4 ZNF808 SMIM12 SOD1 GCDH SATB1 TMUB1 RING1 VCAN HOOK1 DCTN2 GADD45G GINS2 PSMG3 GPX1 ERRFI1 ERP29 MYADM SHMT2 MRPS34 MAML2 OGFRL1 UBXN1 TOR2A MLYCD STARD7 MC5R CDCA3 GCAT DECR2 FAM89B NUBP2 DNTTIP1 POLA2 CLPP FRS3 SRA1 CLTA ELN MED18 LNPEP SLC5A12 PARVA ACRV1 DCPS GOLGA2 DPH2 PRKAB1 PDS5B ZNF593 SURF1 WDR13 ADAT3 PPIH OR51Q1 DYNC1LI2 PPT2 PSME2 ZNF391 FNIP1 PACSIN2 UTRN GLS CCN6 MRPL22 FKBP1B EDNRA MKS1 RALA EVI5 MYO18A ILF2 RBPJ OR56A1 UBE2T POLR2G TIMM8B NTPCR COMMD9 DRAP1 TIMM17B NOL7 NDUFB10 PHF23 COX4I1 IGF1 SNRPC PAQR6 GMNN LSM6 PEX7 BNIP3L ABCB8 OGN HIRIP3 PRELID3A ISG20 ARHGAP35 SNRPA ZFYVE27 IFT43 ACSL1 NR4A1 FGD6 SIRT7 PCDH12 DEF6 GAPVD1 SFT2D3 MCC SMUG1 BEX3 MRPL52 ATAD3A ASCL2 TESC PRIM1 MAP6D1 ZNF511 LUZP1 PIR MRPL20 ADRM1 RAN OGFOD2 DPYSL3 PRDX4 ZMYM2 MMAB IL2RA DMAC2L CCNB3 ISCA2 CSPG5 BCAT2 ZDHHC20 MRPL54 FSTL1 TBCC LEFTY1 SLCO1A2 TMEM177 CCDC80 ARL6IP4 RNF6 NDUFB2 SCAND1 CENPT PALM2AKAP2 SAC3D1 CPA5 NT5C ATXN7L2 OTUB2 FYCO1 RITA1 ABCG5 NHLRC1 NDUFS5 TIMM9 UNC50 RBBP7 DST MPHOSPH8 CUEDC2 TBC1D8B STK17B PPIL1 BCDIN3D APEH PPP1CA USE1 NDUFV1 NAALADL1 INVS NDUFA9 CWC15 SH3PXD2A PDGFD ROPN1B IGF2R MXD3 ALKBH6 ZFHX4 CDC42BPB AFF4 VAV2 SNTB2 FAHD2B PKMYT1 SIAH2 TUSC2 SEMA4B MGP MYL6 ATG101 MRPL39 EIF2B4 POLR2J LBHD1 ANKRD28 MIF TRAPPC2L PTGFRN FASTKD3 PLP2 SPAG4 MED19 PPCS FLNA C1QTNF7 ATP5IF1 ANAPC13 PPP3CA TLN1 TMEM11 CRISP1 NGDN RC3H2 NCOR1 LYVE1 HYI NFKBIL1 AHNAK ANAPC11 TST RPP21 PSMB2 FAAP20 NDUFC1 ZNHIT1 ACYP2 BCAS4 C1QTNF3 MCRS1 TSG101 WDR18 SIPA1L2 ENTPD4 METTL1 ZEB1 ALG3 PPCDC DCP2 AFAP1 PDE6A YIF1A DYNC1H1 SNX30 BUD23 OR51T1 ADI1 PLA2R1 EIF2B2 RCE1 TGFBR2 GPR137 RPA3 MCM3 NSD1 MRPS17 TXNRD2 SLC27A3 TXNL4B KIF22 ZBP1 ZBTB41 FIBP COL1A2 HTRA4 DUSP28 OTUB1 EPS8 RFXANK CERK GOLT1A APBB2 SCNN1D EGR1 MECR DDOST ENPP1 PARD6A TELO2 DPYSL2 NBPF15 PRR3 QPRT ABHD2 FNDC3A THOC2 CHAC1
